Paper: PMC7481417
Source: Rummagene, which extracts columns of genes from supplementary tables. Genes are given as human symbols even where the study used another organism, and not in the table's order.

Column: thnov10p10092.nxml--Group_n_6
Caption: was significantly improved by liposomal encapsulation which increased targeted accumulation. Finally, low-frequency ultrasound alone (G**2**)  Comparison of the different treatment regimens in CIA miceG1G2G3G4G5G6
Genes (5): CLIC1, GPANK1, BAG6, PRB3, C6orf47
